Source: Rummagene, which extracts columns of genes from supplementary tables. Genes are given as human symbols even where the study used another organism, and not in the table's order.

Genes (21): MGST2, GSTM1, MGST3, GSTA4, GSTA1, GSTA3, GSTM2, GSTT1, GSTZ1, MGST1, PTGES, GSTO1, GSTM3, GSTK1, GSTM5, GSTA5, GSTM4, GSTT2, GSTP1, GSTA2, GSTO2
Column: 1479-7364-1-6-460.nxml--Approved_gene_symbol
Caption: A quick search of the GST gene database (Table **1**)  List of human GST putatively functional genesGSTA1GSTA2GSTA3GSTA4GSTA5GSTAP1GSTAP2GSTK1GSTM1GSTM1L (GSTM1P*)GSTM2GSTM3GSTM3PGSTM4GSTM5GSTO1GSTO2GSTO3P1GSTP1GSTPPGSTT1GSTT2GSTZ1MGST1MGST2MGST3PTGES

Paper: PMC3500200
